Paper: PMC8483823
Gene lists read by software from the paper's tables and supplementary files (Rummagene). Names were converted to human gene symbols, whatever the organism studied; row order is not kept.

Column: medi-100-e27404.nxml--Hostgene
Caption: of their sequences using CircBase (http://www.circbase.org/). The top 40 DECRs are listed in Table **2**  Top 40 differently expressed circRNAs in cervical squamous cell carcinomaSPECC1ESRP1CDK17MAPK9POLR2JKIAA1429FAT1ASAP1TRIOPLECUBAP2DOCK1STX6CDYLRAD23BLDLRESYT2RNF13RPPH1PDIA3TMCO3VPRBPASPSCR1BMP2KRMSTTIAM2AGAP1SNX14SPI1TADA2ASUZ12TM2D1KREMEN1UBP1STIM1YPEL1PRKCBMLH3ADAMTS6SCFD1
Genes (38): ADAMTS6, AGAP1, ASAP1, ASPSCR1, BMP2K, CDK17, CDYL, DCAF1, DOCK1, ESRP1, ESYT2, FAT1, KREMEN1, LDLR, MAPK9, MLH3, PDIA3, PLEC, POLR2J, PRKCB, RAD23B, RNF13, SCFD1, SLC9D1, SNX14, SPECC1, SPI1, STIM1, STX6, SUZ12, TADA2A, TIAM2, TM2D1, TRIO, UBAP2, UBP1, VIRMA, YPEL1
